Gene lists read by software from the paper's tables and supplementary files (Rummagene). Names were converted to human gene symbols, whatever the organism studied; row order is not kept.

Genes (1058): ABCA2, ABHD14A, ACE, ACHE, ACTA2, ACTB, ACTBL2, ACTC1, ACTG2, ACTN4, ACVR1B, ACYP1, ACYP2, ADA2, ADAM10, ADAM11, ADAM15, ADAM22, ADAM23, ADAM28, ADAM9, ADAMTS1, ADAMTS2, ADAMTS4, ADAMTS8, ADAMTSL2, ADCYAP1, ADGRB1, ADGRB2, ADGRB3, ADGRG1, ADGRL1, ADGRL3, ADM, AEBP1, AGA, AGRN, AHNAK, AJAP1, AKR1A1, ALCAM, ALDH1A1, ALDH2, ALDOB, ALDOC, ANGPTL2, ANGPTL7, ANTXR1, AP1B1, AP2A2, AP2B1, AQP4, ARHGEF18, ARMH4, ARSA, ART3, ASPH, ATF6B, ATOX1, ATP1A1, ATP1A3, ATP1B1, ATP1B2, ATP4A, ATP6AP2, ATRN, AXL, B3GALNT1, B3GAT3, B3GNT2, B3GNT9, B4GALNT1, B4GALT1, B4GALT5, B4GAT1, BACE1, BASP1, BCAM, BCHE, BCKDK, BDNF, BGLAP, BLMH, BMP1, BMP6, BPNT2, BRCA2, BSG, BST1, BTD, C11orf87, C16orf89, C1QA, C1QB, C1QC, C1QL3, C1QTNF3, C1QTNF4, C1QTNF5, C1R, C1S, C1orf56, C4A, C7, C8B, CA11, CA4, CACHD1, CACNA2D1, CACNA2D2, CACNA2D3, CADM1, CADM2, CADM3, CADM4, CALB1, CALB2, CALCA, CALM1, CALML5, CALY, CAMK2A, CAMK2B, CAMK2D, CAMK2G, CANT1, CANX, CAP1, CARTPT, CAST, CBLN1, CBLN2, CBLN3, CBLN4, CCDC126, CCDC40, CCER2, CCK, CCN2, CD109, CD14, CD163, CD177, CD200, CD320, CD44, CD55, CD59, CD99L2, CDH10, CDH11, CDH13, CDH15, CDH18, CDH20, CDH22, CDH23, CDH3, CDH4, CDH6, CDH7, CDH8, CDH9, CDKL1, CELSR2, CEMIP, CEND1, CENPF, CFHR5, CGREF1, CHAD, CHI3L1, CHID1, CHIT1, CHRD, CHRDL1, CHST10, CHST12, CHST15, CHST3, CLASRP, CLEC11A, CLIC4, CLMP, CLN5, CLSTN2, CLSTN3, CLUH, CLUL1, CNDP1, CNPY2, CNR1, CNTFR, CNTN3, CNTN4, CNTN5, CNTN6, CNTNAP2, CNTNAP3, CNTNAP3B, CNTNAP4, CNTNAP5, COA3, COL11A1, COL14A1, COL15A1, COL16A1, COL18A1, COL2A1, COL3A1, COL4A2, COL6A1, COL6A2, COL6A3, COLEC12, CORO1A, COTL1, CPB1, CPD, CPLX2, CRABP1, CRELD1, CRIP1, CRISPLD1, CRP, CRTAC1, CRYM, CSF1, CSF2RA, CSMD2, CSPG5, CSTB, CTBS, CTSF, CTSH, CTSK, CTSO, CTSV, CUTA, CXADR, CXCL12, CXCL14, CXCL16, CYRIB, CYTL1, DAG1, DBH, DCC, DDAH1, DDAH2, DDB1, DDR1, DDT, DDTL, DGCR2, DHRS9, DIPK1C, DIPK2B, DISP3, DLD, DLK2, DLST, DNAH5, DNAJB11, DNAJC3, DNASE2, DNER, DPP10, DPP6, DPP7, DPT, DPYSL2, DRAXIN, DSC1, DSC2, DSG2, DTD1, ECM2, ECRG4, EDIL3, EFCAB14, EFEMP2, EFNA1, EFNA3, EFNA5, EFNB1, EFNB2, EFNB3, EGFR, EHBP1L1, EIF4B, ELN, EMILIN1, EMILIN2, EMILIN3, ENDOD1, ENO2, ENPP4, ENPP5, ENPP6, ENTPD6, EPHA10, EPHA4, EPHA5, EPHA7, EPHB6, ERAP1, ERBB4, ERP44, ESAM, EXOC3L4, EXTL1, EXTL2, F10, FABP7, FAH, FAIM2, FAM171B, FAM174A, FAM20A, FAM20C, FAP, FAT2, FBLN2, FBLN5, FBLN7, FBN1, FCGBP, FCGR2A, FCGR2C, FCGR3A, FGD1, FGFR1, FGFR2, FGFR3, FGFR4, FGL2, FITM1, FKBP1A, FKBP2, FLNC, FOLR2, FOLR3, FRAS1, FREM2, FRMPD1, FRRS1L, FRZB, FSCN1, FSTL1, FSTL3, FSTL4, FSTL5, FTH1, FUT8, GAA, GABARAPL2, GALC, GALNS, GALNT10, GALNT13, GALNT15, GALNT16, GALNT17, GALNT18, GALNT2, GALNT4, GALNT6, GALNT7, GALNTL6, GANAB, GAP43, GAPDHS, GAS6, GASK1B, GBA1, GDA, GDF11, GDI1, GDI2, GFRA2, GGCT, GGH, GGT7, GINM1, GLA, GLDN, GLG1, GLOD4, GLRX, GMFB, GMFG, GNB1, GNB2, GNB4, GNPTG, GNS, GOLIM4, GOLM1, GOLM2, GORASP2, GOT2, GPC1, GPC4, GPR158, GPR37, GPR37L1, GPRC5B, GPX5, GPX6, GREM1, GRIA2, GRIA4, GSR, GSS, GSTO1, GZMH, H1-4, H1-5, H2BC1, H2BC11, H2BC12, H2BC12L, H2BC13, H2BC14, H2BC15, H2BC17, H2BC18, H2BC21, H2BC26, H2BC3, H2BC5, H2BC9, HAPLN4, HAVCR2, HDHD2, HEG1, HEPACAM, HEXA, HFE, HJV, HK1, HLA-G, HMCN1, HPRT1, HS6ST2, HS6ST3, HSP90B1, HSPA13, HSPA1A, HSPA2, HSPA9, HSPE1, HSPG2, HTRA1, HYAL1, HYOU1, ICAM5, ICOSLG, IDS, IFI30, IFNAR1, IFNAR2, IGF1, IGF2R, IGFBP3, IGFBP5, IGLON5, IGSF21, IGSF8, IL18BP, IL1RAPL1, IL6R, IL6ST, IMPA1, INHBB, INPP5D, ISLR, ISLR2, ITGA7, ITGB1, ITIH5, ITM2B, JAG1, JAG2, JAM2, JAM3, KCTD12, KDM2A, KIAA0319, KIAA0319L, KIAA1549L, KIT, KITLG, KLK6, KLK7, KRT26, L1CAM, LAIR1, LAIR2, LAMA1, LAMA2, LAMA5, LAMB1, LAMB2, LAMC1, LAMP1, LAMP2, LAMP5, LCAT, LCP1, LDHAL6A, LDHC, LDLR, LDLRAD3, LFNG, LGALS3, LGI1, LILRB4, LIMA1, LINGO1, LMAN1, LMAN2, LOX, LPL, LRIG1, LRIG2, LRP1, LRP11, LRP1B, LRP8, LRRC4, LRRC4B, LRRN1, LRRTM2, LRRTM4, LRTM2, LTA4H, LTBP1, LTBP2, LUZP2, LYNX1, LYVE1, MACO1, MAG, MAN1A1, MAN1A2, MAN1B1, MAN1C1, MAN2A1, MAN2A2, MAN2B2, MANBA, MANEAL, MANSC1, MAPK1, MAPT, MARCKS, MASP1, MCAM, MDGA2, MED16, MEGF10, MEGF8, MEGF9, MERTK, MESD, MET, MFAP4, MFGE8, MFRP, MGAT1, MGAT2, MGAT3, MGAT5, MGP, MIA3, MINPP1, MLEC, MMP11, MMP14, MMP2, MMP7, MMRN2, MOG, MOXD1, MPZ, MRC1, MRC2, MSLN, MSTN, MT1A, MT1B, MT1E, MT1F, MT1G, MT1H, MT1M, MT1X, MT2A, MT3, MXRA7, MXRA8, MYDGF, NAGA, NAGLU, NAXE, NCAM2, NCAN, NCSTN, NDRG2, NDRG4, NDST3, NDST4, NECTIN1, NEDD8, NEFL, NEFM, NEGR1, NELL1, NENF, NEO1, NETO1, NEU1, NFASC, NICOL1, NID1, NID2, NLGN1, NLGN2, NLGN4X, NLGN4Y, NME1, NOP56, NOTCH1, NOTCH2, NPC1, NPDC1, NPEPPS, NPM1, NPNT, NPTN, NPTX2, NPW, NRGN, NRN1, NRP1, NRP2, NRXN1, NRXN2, NRXN3, NSF, NSG1, NTNG1, NTRK2, NTRK3, NUCB2, NUDC, NUTF2, NXPH1, NXPH3, NXPH4, OAF, OLFM1, OLFM2, OLFML2A, OLFML3, OMD, OMG, OPCML, OR2AG1, OR2AG2, OVCH2, OXT, P4HB, PALM, PALM2AKAP2, PAMR1, PAPLN, PBXIP1, PCDH1, PCDH10, PCDH12, PCDH17, PCDH7, PCDH8, PCDH9, PCDHA12, PCDHA13, PCDHA3, PCDHA4, PCDHA5, PCDHA6, PCDHA7, PCDHA8, PCDHA9, PCDHAC2, PCDHGA11, PCDHGA12, PCDHGA7, PCDHGC3, PCDHGC5, PCMT1, PCOLCE, PCP4, PCSK1, PCSK2, PCSK5, PCSK6, PCYOX1, PDGFA, PDGFB, PDGFD, PDGFRB, PDIA4, PDIA6, PEA15, PEBP4, PEPD, PFN2, PGAM4, PGK2, PGLS, PGM1, PGRMC1, PGRMC2, PHLDB3, PI16, PIANP, PIGR, PILRA, PIP, PITHD1, PKDCC, PLA1A, PLA2G15, PLAUR, PLD3, PLD4, PLD5, PLEKHB1, PLOD1, PLOD3, PLS1, PLXDC1, PLXDC2, PLXNA2, PLXNA4, PLXNB1, PLXNB2, PLXNB3, PMP2, PNOC, PODXL2, POFUT4, POMC, POMGNT1, POTEE, POTEF, POTEI, POTEJ, PPIAL4A, PPIAL4C, PPIAL4D, PPIAL4E, PPIAL4G, PPIB, PPIC, PPP1R1B, PPP5C, PRCP, PRDX4, PRELP, PREP, PRG4, PRKAR1A, PRKCQ, PRKCSH, PRNP, PROC, PROS1, PRRT2, PRRT3, PRSS1, PRSS2, PRSS23, PTN, PTPRD, PTPRF, PTPRG, PTPRJ, PTPRN, PTPRR, PTPRS, PTPRT, PTPRZ1, PVR, QDPR, QPCT, QSOX2, RAB10, RAB12, RAB13, RAB14, RAB15, RAB1A, RAB1B, RAB30, RAB33B, RAB35, RAB37, RAB39A, RAB39B, RAB3A, RAB3B, RAB3C, RAB3D, RAB43, RAB6A, RAB6B, RAB8A, RAB8B, RAD23B, RARRES2, RCN1, RCN2, RELN, RELT, RGMA, RGMB, RIDA, RMDN3, RNASE1, RNASE2, RNASE6, RNASET2, RNF13, ROBO1, ROBO2, ROBO4, RPN2, RPS27A, RTN1, RTN4R, RTN4RL1, RTN4RL2, S100A1, S100A9, S100B, SAA1, SAA2, SCN1B, SCN2B, SCN3B, SCN4B, SCRG1, SCUBE1, SCUBE2, SDF4, SEC62, SEL1L, SELENOF, SELPLG, SEMA3A, SEMA3B, SEMA3C, SEMA3F, SEMA3G, SEMA4B, SEMA4C, SEMA4D, SEMA6A, SEMA6B, SEMA6C, SEMA6D, SERPINB6, SERPINE2, SERPINI1, SEZ6, SEZ6L, SF3A1, SFRP4, SGCE, SH3BGRL, SH3BGRL3, SHISA4, SHISA5, SHISA6, SHISA7, SIAE, SIGLEC14, SIGLEC5, SIRPA, SIRPB1, SIRPG, SKP1, SLC34A3, SLC38A10, SLC39A10, SLC39A12, SLC3A2, SLC4A1, SLIT1, SLITRK1, SLITRK2, SLITRK3, SLITRK4, SLITRK5, SLITRK6, SLPI, SMOC1, SMPDL3A, SNCA, SNCG, SNED1, SOD2, SORCS1, SORCS2, SORCS3, SORT1, SPINK2, SPINK6, SPINT2, SPOCK3, SPON1, SPON2, SPRING1, SQSTM1, SRPX, SSC5D, SST, ST13, ST6GAL2, ST6GALNAC1, ST8SIA3, ST8SIA5, STK31, STMN1, STMN2, STMN4, STX12, STX1B, STYK1, SULF2, SUMO2, SUMO3, SUMO4, SUSD5, SYT1, SYT2, SYT4, SYT7, TAC3, TAFA1, TAFA2, TAFA4, TAFA5, TAGLN, TAGLN3, TALDO1, TATDN1, TBCA, TEX15, TFPI, TGFBI, TGFBR2, TGFBR3, TGOLN2, THBS2, THBS4, TIE1, TIMP1, TIMP2, TIMP4, TK2, TMCC1, TMED7, TMEFF1, TMEM132A, TMEM132B, TMEM132C, TMEM132D, TMEM132E, TMEM178A, TMEM245, TMEM25, TMEM59L, TMPRSS13, TMPRSS5, TMSB10, TMSB4Y, TNFRSF12A, TNFRSF1A, TNFRSF21, TNNC2, TNR, TNXB, TPBG, TPD52, TPST1, TREM2, TRHDE, TTLL6, TUBB1, TUBB6, TUBB8, TWSG1, TXN, TYRO3, UBA52, UBB, UBE2L3, UBE2N, UBE2NL, UBE2V1, UBE2V2, UBQLN1, UBQLN2, UBQLN4, UCHL1, UGT8, ULBP2, UNC5C, UNC5D, UQCC4, USH2A, VAMP1, VAMP2, VAMP3, VAPA, VAPB, VASN, VAT1L, VCAM1, VCAN, VIP, VIT, VSIG4, VSTM2A, VSTM2B, VWA1, VWC2, WBP2, WDR11, WFDC1, WFDC2, WFIKKN1, WFIKKN2, WSCD1, WSCD2, XPNPEP1, XXYLT1, YIPF3, YWHAB, YWHAH, YWHAZ, ZG16B, ZP2
Column: 40478_2022_1398_MOESM7_ESM.xlsx-All_proteins-Unnamed_15

Genes (39): CALR, CKB, CLEC3B, COL1A1, COL1A2, CPE, DCN, ENO1, FABP3, FMOD, GAPDH, GRN, GSTP1, HSPA5, HSPA8, LDHB, LRG1, LUM, MDH1, MDH2, MIF, NUCB1, PARK7, PCSK1N, PDIA3, PEBP1, PGAM1, PGK1, PHPT1, PPIA, PRDX1, PRDX2, SELENBP1, THY1, TMSB4X, TPI1, UBC, YWHAE, YWHAG
Column: 40478_2022_1398_MOESM7_ESM.xlsx-All_proteins-Unnamed_16

Genes (24): AFM, ALB, APOH, AZGP1, BLVRB, CA3, CFH, CFI, CP, F2, F5, FETUB, FHL1, GC, GPLD1, IL1RAP, NME2, PGAM2, PLG, RBP4, SERPIND1, TF, TTR, VTN
Column: 40478_2022_1398_MOESM7_ESM.xlsx-All_proteins-Unnamed_17

Genes (92): A2M, AGT, ALDOA, APLP1, APLP2, APOD, APOE, APP, ATP6AP1, B2M, BCAN, C4B, CDH2, CFD, CHGA, CHGB, CHL1, CLSTN1, CLU, CNTN1, CNTN2, COCH, CPQ, CSF1R, CST3, CTSA, CTSB, CTSD, CTSL, CTSS, CTSZ, CYCS, DBI, DKK3, ECM1, EFEMP1, ENPP2, EPDR1, FAM3C, FBLN1, FN1, GM2A, GOT1, GPI, GSN, HEXB, IGF2, IGFBP2, IGFBP4, IGFBP6, LDHA, LGALS3BP, LSAMP, LY6H, MAN2B1, NBL1, NCAM1, NELL2, NPC2, NPPC, NPTX1, NPTXR, NRCAM, NTM, PAM, PENK, PIK3IP1, PKM, PLTP, PSAP, PTGDS, PTPRN2, PVALB, QSOX1, RNASE4, SCG2, SCG3, SCG5, SELENOP, SEMA7A, SERPINF1, SERPING1, SEZ6L2, SOD1, SOD3, SPARC, SPARCL1, SPOCK1, SPOCK2, SPP1, TCN2, VGF
Column: 40478_2022_1398_MOESM7_ESM.xlsx-All_proteins-Unnamed_18

Genes (47): ACTA1, ACTG1, AHSG, AK1, AMBP, ANXA2, ANXA5, APOA1, APOA2, APOA4, ARHGDIA, C3, CA1, CA2, CFL1, CKM, CPN2, F12, FGA, FGB, FGG, GLO1, GPX3, HP, HPX, HRG, ITIH1, ITIH2, ITIH4, JCHAIN, KLKB1, KNG1, LGALS1, MB, OGN, ORM1, PFN1, PRDX6, PZP, SERPINA6, SERPINC1, SERPINF2, TKT, TPM2, TPPP3, TPT1, VIM
Column: 40478_2022_1398_MOESM7_ESM.xlsx-All_proteins-Unnamed_19

Genes (22): ACO2, ACP1, ANXA6, ATP2A1, ATP5F1A, ATP5F1B, BPGM, CALM3, CKMT2, CS, GPX1, GSTM1, IDH2, LMNA, MYH1, MYH4, MYL1, PFKM, PRDX5, PTMA, TUBA4A, VCP
Column: 40478_2022_1398_MOESM7_ESM.xlsx-All_proteins-Unnamed_21

Genes (465): A1BG, ABCB9, ABHD14A, ABI3BP, ACACA, ACAN, ACOT12, ACTA2, ACTB, ACTBL2, ACTC1, ACTG2, ACVR1B, ADAM15, ADAMDEC1, ADAMTS2, ADAMTS8, ADGRL2, ADIPOQ, ADIRF, AHNAK, AKR1A1, AKR1B1, AKR1B15, ALDH6A1, AMPH, AMY2B, ANG, ANPEP, ANXA1, AP1B1, APCS, APMAP, APOB, APOC3, APOF, APOL1, APOM, ARPC3, ATF6B, ATP1A2, ATP1B1, B3GNT9, B4GALNT1, BACE1, BAMBI, BGN, BMP6, BST1, C1GALT1, C1QTNF1, C1RL, C2, C4BPA, C4BPB, C5, C6, C8A, C8B, C8G, C9, CALCA, CALU, CAPG, CAST, CAT, CBR3, CCL14, CD177, CD46, CD5L, CD74, CD81, CD9, CD93, CD99, CDH1, CDH3, CDH5, CDKL1, CEL, CEMIP, CETP, CFB, CFHR1, CFHR2, CFHR3, CFP, CHIT1, CHMP4A, CHST3, CHST7, CHST8, CLEC11A, CLIC1, CLIC4, CLUH, COL12A1, COL21A1, COL28A1, COL2A1, COL4A1, COL4A2, COL4A5, COL5A1, COL6A2, COLEC11, COMP, CPB2, CPM, CPVL, CPXM1, CPXM2, CRABP1, CRB2, CRHBP, CRIP1, CRISP3, CSRP1, CST6, CTNNB1, CTSC, CXCL12, CXCL16, CYRIB, CYTL1, DCBLD2, DDAH2, DEFA1, DEFA3, DES, DISP3, DMKN, DMXL2, DNAAF1, DNAJB11, DSC1, DSC2, DSC3, DSG1, DSP, ECRG4, EDIL3, EDN3, EEF1A1, EFNB3, EGFR, EGLN2, ELFN2, ELN, EMILIN2, EMILIN3, ENG, ENTPD6, EPHA6, EPHB3, ERBB3, EXOC3L4, EXT1, EXT2, EXTL1, F10, F11, F13A1, F13B, F9, FABP4, FABP5, FAH, FAM241B, FBN1, FCGRT, FCN3, FGFR4, FKBP2, FLNA, FRAS1, FTH1, FZD2, FZD7, GALNT15, GALNTL6, GASK1A, GBA1, GDI2, GNAS, GNB1, GNB2, GNB4, GNRH1, GPM6A, GPNMB, GRB2, GREM1, GSE1, GZMH, H1-4, H2AC1, H2AC11, H2AC12, H2AC14, H2AC18, H2AC20, H2AC21, H2AC25, H2AC4, H2AC6, H2AC7, H2AJ, H2AX, H2AZ1, H2AZ2, H2BC1, H2BC11, H2BC12, H2BC12L, H2BC13, H2BC14, H2BC15, H2BC17, H2BC18, H2BC21, H2BC26, H2BC3, H2BC5, H2BC9, H4C1, HABP2, HAPLN4, HBG1, HBG2, HGFAC, HLA-DPB1, HLA-DRB1, HPR, HSP90AA1, HSPA1A, HSPA6, HSPB1, HYI, ICAM1, IDH1, IGFALS, IGFBP7, IGFBPL1, IGLL1, IGLL5, INA, ING2, INHBB, INPP5D, ITGB1, ITGBL1, ITIH3, ITM2C, JAG2, JUP, KIAA0319L, KLK11, KLK7, KRT10, KRT14, KRT17, KRT25, KRT27, KRT28, KRT6A, KRT6B, KRT6C, KRT71, KRT73, KRT74, KRT81, LAMA1, LBP, LCN2, LCP1, LDLRAD3, LGI1, LGMN, LILRA2, LINGO3, LOC102723407, LOC102724971, LOX, LPA, LRP8, LRRN1, MAPK1, MASP2, MATN2, MDGA1, MDN1, MESD, MET, METRN, METRNL, METTL18, MFRP, MGP, MIA, MMP14, MRC1, MSN, MST1, MXRA8, MYOC, MYRF, NAF1, NAGLU, NAGPA, NCMAP, NDST1, NGFR, NHLRC3, NID2, NME1, NOTCH3, NPNT, NQO2, NRP2, NUDC, OPTN, ORM2, OVCH2, OXT, PAMR1, PANX2, PCP4L1, PCSK9, PDIA4, PDYN, PFN2, PGD, PGLYRP2, PIGR, PKDCC, PLGLB1, PLGLB2, PLOD1, PLOD3, PLS1, PLXNA1, PMP2, PODN, POFUT4, POMC, PON1, PON3, POSTN, POTEE, POTEF, POTEI, POTEJ, PRAP1, PRG2, PRG4, PRKAR1B, PROC, PROS1, PROZ, PRPH, PRPS1, PRPS2, PRRG1, PRSS1, PRSS23, PSAT1, PTPRT, RAB12, RAB14, RAB30, RAB33B, RAB37, RAB39A, RAB39B, RAB3A, RAB3B, RAB3C, RAB3D, RAB43, RAB6A, RAB6B, RMDN3, RNH1, RTBDN, S100A4, S100A6, S100A7, S100A7A, S100A8, S1PR1, SBSN, SCGB1A1, SCRG1, SCUBE2, SELENOF, SELENON, SELL, SELPLG, SEMA3F, SEMA4D, SEMA6B, SEMA6C, SERPINA1, SERPINA10, SERPINA3, SERPINA4, SERPINA5, SERPINA7, SERPINB1, SHBG, SHH, SIRPA, SLC24A4, SLC34A3, SLC4A1, SLC5A5, SPINK1, SPINT1, SPON2, SPTA1, SQSTM1, SSC5D, SST, ST13, STAB1, STC2, SUN3, TAC1, TAGLN, TFPI, TFRC, TGM4, THBS1, TIMP1, TMED4, TMEM59L, TMPRSS13, TNFRSF12A, TNNC2, TPM1, TRIM3, TSKU, TTN, TUBA1A, TUBA1B, TUBA1C, TXNDC17, UACA, UBE2L3, UBQLN2, UBQLN4, UNC5B, VCL, VIP, VMO1, VNN1, VWF, WDR1, WSCD2, XAB2, XYLT1, YWHAQ, ZNF648
Column: 40478_2022_1398_MOESM7_ESM.xlsx-All_proteins-Unnamed_22

Genes (947): A4GALT, ABCA2, ACE, ACHE, ACP2, ACYP1, ACYP2, ADA2, ADAM10, ADAM11, ADAM22, ADAM23, ADAM28, ADAM9, ADAMTS1, ADAMTS3, ADAMTS4, ADAMTSL2, ADCYAP1, ADGRB1, ADGRB2, ADGRB3, ADGRL1, ADGRL3, ADM, AEBP1, AGA, AGRN, AJAP1, ALCAM, ALDH1A1, ALDH2, ALDOB, ALDOC, AMY1A, AMY2A, ANGPTL2, ANGPTL7, ANTXR1, AP2A2, AP2B1, APOC1, APOC2, AQP4, ARHGEF18, ARMH4, ARSA, ARSG, ART3, ASAH1, ASPH, ASTN1, ATOX1, ATP1A3, ATP1B2, ATP6AP2, ATRN, ATRNL1, AXL, B3GALNT1, B3GAT3, B3GNT2, B4GALT1, B4GALT5, B4GAT1, BASP1, BCAM, BCHE, BCKDK, BDNF, BGLAP, BLMH, BMP1, BMPR2, BPNT2, BSG, BTD, C11orf87, C16orf89, C1QA, C1QB, C1QC, C1QL3, C1QTNF3, C1QTNF4, C1QTNF5, C1R, C1S, C1orf56, C4A, C7, CA10, CA11, CA4, CACHD1, CACNA2D1, CACNA2D2, CACNA2D3, CADM1, CADM2, CADM3, CADM4, CALB1, CALB2, CALM1, CALML5, CALY, CAMK2A, CAMK2B, CAMK2D, CAMK2G, CANT1, CANX, CARTPT, CBLN1, CBLN2, CBLN3, CBLN4, CBR1, CCDC126, CCDC40, CCER2, CCK, CCN2, CD109, CD14, CD163, CD200, CD248, CD320, CD44, CD55, CD58, CD59, CD99L2, CDH10, CDH11, CDH12, CDH13, CDH15, CDH18, CDH20, CDH22, CDH23, CDH4, CDH6, CDH7, CDH8, CDH9, CELSR2, CEND1, CENPF, CGREF1, CHAD, CHI3L1, CHI3L2, CHID1, CHRD, CHRDL1, CHST10, CHST12, CHST15, CLASRP, CLMP, CLN5, CLSTN2, CLSTN3, CLUL1, CNDP1, CNPY2, CNR1, CNTFR, CNTN3, CNTN4, CNTN6, CNTNAP2, CNTNAP4, CNTNAP5, COL11A1, COL14A1, COL15A1, COL16A1, COL18A1, COL3A1, COL6A1, COL6A3, COLEC12, CORO1A, COTL1, CPAMD8, CPB1, CPD, CPLX2, CPN1, CPPED1, CRELD1, CRISPLD1, CRP, CRTAC1, CRYM, CSF1, CSF2RA, CSMD2, CSPG4, CSPG5, CSTA, CSTB, CTBS, CTHRC1, CTSF, CTSH, CTSK, CTSO, CTSV, CUTA, CXADR, CXCL14, DAG1, DCC, DCD, DDAH1, DDB1, DDR1, DDT, DEFB1, DGCR2, DHRS9, DIPK1C, DIPK2B, DLD, DLK2, DLST, DNAH5, DNAJC3, DNASE2, DNER, DOCK10, DPP10, DPP6, DPP7, DPT, DPYSL2, DRAXIN, DSG2, DTD1, ECM2, EFCAB14, EFEMP2, EFNA1, EFNA3, EFNA5, EFNB1, EFNB2, EHBP1L1, EIF4B, EIF4G3, EMILIN1, ENDOD1, ENO2, ENPP4, ENPP5, ENPP6, EPHA10, EPHA4, EPHA5, EPHA7, EPHB2, EPHB6, ERAP1, ERAP2, ERBB4, ERP44, ESAM, ESD, EXTL2, EZR, FABP7, FAIM2, FAM171A1, FAM174A, FAM177A1, FAM20B, FAM20C, FAM234B, FAP, FAT2, FBLN2, FBLN5, FBLN7, FBN2, FCGBP, FCGR2A, FCGR2C, FCGR3A, FCGR3B, FGFR1, FGFR2, FGFR3, FGL2, FITM1, FKBP1A, FOLR1, FOLR2, FOLR3, FRMPD1, FRRS1L, FRZB, FSCN1, FSTL1, FSTL3, FSTL4, FSTL5, FUCA1, FUCA2, FURIN, FXYD6, GAA, GABARAP, GABARAPL1, GABARAPL2, GALC, GALNS, GALNT1, GALNT10, GALNT13, GALNT16, GALNT17, GALNT18, GALNT2, GALNT6, GALNT7, GANAB, GAP43, GAPDHS, GAS6, GASK1B, GDA, GDF11, GDI1, GFAP, GFRA2, GFRA3, GGCT, GGH, GINM1, GLA, GLDN, GLG1, GLOD4, GLRX, GMFB, GMFG, GNPTG, GNS, GOLIM4, GOLM1, GOLM2, GOT2, GPC1, GPC4, GPC5, GPR158, GPR37, GPR37L1, GPRC5B, GPX5, GPX6, GRIA2, GRIA4, GRP, GSR, GSS, GSTO1, HAPLN2, HAVCR2, HBA1, HBB, HBD, HBZ, HDHD2, HEG1, HEPACAM, HEXA, HFE, HJV, HK1, HLA-DQA2, HLA-DRA, HLA-G, HPRT1, HS6ST1, HS6ST2, HS6ST3, HSP90B1, HSPA13, HSPA2, HSPA9, HSPE1, HSPG2, HTRA1, HYAL1, HYOU1, ICAM2, ICAM5, ICOSLG, IDS, IFI30, IFI6, IFNAR1, IFNAR2, IGF1, IGF2R, IGFBP3, IGFBP5, IGLON5, IGSF1, IGSF21, IGSF8, IL18BP, IL1RAPL1, IL6R, IL6ST, IMPA1, ISLR, ISLR2, ITGA7, ITIH5, ITM2B, JAG1, JAM2, JAM3, KCTD12, KDM2A, KIAA0319, KIAA1549L, KIT, KITLG, KLK6, KRT1, KRT12, KRT16, KRT18, KRT2, KRT222, KRT24, KRT26, KRT31, KRT5, KRT86, KRT9, L1CAM, LAIR1, LAIR2, LAMA2, LAMA4, LAMA5, LAMB1, LAMB2, LAMC1, LAMC3, LAMP1, LAMP2, LAMP5, LCAT, LDHAL6A, LDHC, LFNG, LGALS3, LILRB4, LIMA1, LINGO1, LIPA, LMAN1, LMAN2, LPL, LRP1, LRP11, LRP1B, LRRC4, LRRC4B, LRRTM2, LRRTM4, LRTM2, LSR, LTA4H, LTBP1, LTBP2, LTBP4, LTF, LUZP2, LYNX1, LYVE1, LYZ, MAG, MAN1A1, MAN1A2, MAN1B1, MAN1C1, MAN2A1, MAN2A2, MAN2B2, MANBA, MANEAL, MANF, MANSC1, MAPT, MARCKS, MASP1, MATN3, MCAM, MDGA2, MDK, MED16, MEGF10, MEGF8, MEGF9, MELTF, MERTK, MFAP4, MFGE8, MGAT1, MGAT2, MGAT3, MGAT5, MIA3, MINPP1, MLEC, MMP11, MMP17, MMP2, MMP7, MMRN2, MOG, MPZ, MRC2, MSLN, MSTN, MT1A, MT1B, MT1E, MT1F, MT1G, MT1H, MT1M, MT1X, MT2A, MT3, MXRA7, MYDGF, NAGA, NAXE, NCAM2, NCAN, NCSTN, NDRG2, NDRG4, NECTIN1, NECTIN2, NEDD8, NEFL, NEGR1, NELL1, NENF, NEO1, NETO1, NEU1, NFASC, NICOL1, NID1, NIF3L1, NLGN1, NLGN2, NLGN3, NLGN4X, NLGN4Y, NOTCH1, NOTCH2, NPDC1, NPEPPS, NPHP1, NPM1, NPTN, NPTX2, NPY, NRG3, NRGN, NRN1, NRP1, NRXN1, NRXN2, NRXN3, NSF, NSG1, NTNG1, NTRK2, NTRK3, NUCB2, NUTF2, NXPH1, NXPH2, NXPH3, NXPH4, OAF, OLFM1, OLFM2, OLFML2A, OLFML3, OMD, OMG, OPCML, OR2AG1, OR2AG2, OSCAR, OSMR, P4HB, PALM, PALM2AKAP2, PAPLN, PBXIP1, PCDH1, PCDH10, PCDH12, PCDH17, PCDH7, PCDH8, PCDH9, PCDHAC2, PCDHGA11, PCDHGA12, PCDHGA7, PCDHGC3, PCDHGC5, PCMT1, PCOLCE, PCP4, PCSK1, PCSK2, PCSK5, PCSK6, PCYOX1, PDCD6IP, PDGFA, PDGFB, PDGFD, PDGFRB, PDIA6, PEA15, PEBP4, PEPD, PGAM4, PGK2, PGLS, PGM1, PGRMC1, PGRMC2, PHLDB3, PI16, PIANP, PILRA, PIP, PITHD1, PLA1A, PLA2G15, PLAUR, PLBD2, PLD3, PLD4, PLD5, PLEKHB1, PLXDC1, PLXDC2, PLXNA2, PLXNA4, PLXNB1, PLXNB2, PLXNB3, PNOC, PODXL2, POMGNT1, PPBP, PPIAL4A, PPIAL4C, PPIAL4D, PPIAL4E, PPIAL4G, PPIB, PPIC, PPP1R1B, PPP5C, PPT1, PRCP, PRDX4, PRELP, PREP, PRKAR1A, PRKCSH, PRNP, PROCR, PRRT2, PRRT3, PRSS2, PTGR3, PTN, PTPRD, PTPRF, PTPRG, PTPRJ, PTPRK, PTPRM, PTPRN, PTPRR, PTPRS, PTPRZ1, PVR, QDPR, QPCT, QSOX2, RAB10, RAB15, RAB1A, RAB1B, RAB35, RAB8A, RAB8B, RAD23B, RARRES2, RBP3, RCN1, RCN2, RECK, RELN, RELT, RGMA, RGMB, RIDA, RNASE1, RNASE2, RNASE6, RNASET2, RNF13, ROBO1, ROBO2, ROBO4, RPN2, RPS27A, RTN1, RTN4R, RTN4RL1, RTN4RL2, S100A1, S100B, SAA1, SAA2, SAA4, SCN2B, SCN3B, SCN4B, SCUBE1, SDF4, SEC62, SEL1L, SELENOM, SEMA3A, SEMA3B, SEMA3C, SEMA3G, SEMA4B, SEMA4C, SEMA6A, SEMA6D, SERPINB6, SERPINE2, SERPINI1, SEZ6, SEZ6L, SF3A1, SFRP4, SGCE, SH3BGRL, SH3BGRL3, SHISA4, SHISA5, SHISA6, SHISA7, SHISA8, SIAE, SIGLEC14, SIGLEC5, SIL1, SIRPB1, SIRPG, SKP1, SLC38A10, SLC39A10, SLC39A12, SLC3A2, SLC6A1, SLC6A11, SLIT1, SLITRK1, SLITRK3, SLITRK4, SLITRK5, SLPI, SMOC1, SMPD1, SMPDL3A, SMPDL3B, SNCA, SNCB, SNCG, SNED1, SOD2, SORCS1, SORCS2, SORCS3, SORL1, SORT1, SPINK2, SPINK6, SPINT2, SPOCK3, SPON1, SPRING1, SPRN, SRGN, SRPX, ST6GAL2, ST6GALNAC1, ST8SIA3, ST8SIA5, STK31, STMN1, STMN2, STMN3, STMN4, STX12, STYK1, SULF2, SUMO2, SUMO3, SUMO4, SUSD5, SYT1, SYT2, SYT4, SYT7, TAC3, TAFA1, TAFA2, TAFA4, TAFA5, TAGLN3, TALDO1, TATDN1, TBCA, TEX15, TGFBI, TGFBR2, TGFBR3, TGOLN2, THBS2, THBS4, TIE1, TIMP2, TIMP4, TK2, TLL1, TLL2, TMCC1, TMED7, TMEFF1, TMEM132A, TMEM132B, TMEM132C, TMEM132D, TMEM132E, TMEM178A, TMEM245, TMEM25, TMPRSS5, TMSB10, TMSB4Y, TNC, TNFRSF1A, TNFRSF21, TNFSF13B, TNR, TNXB, TPBG, TPD52, TPP1, TPST1, TREM2, TRHDE, TTLL6, TWF2, TWSG1, TXN, TXNDC5, TYRO3, UBA52, UBB, UBE2N, UBE2NL, UBE2V1, UBE2V2, UBQLN1, UCHL1, UGT8, UIMC1, ULBP2, UNC5C, UNC5D, UQCC4, USH2A, VAMP1, VAMP2, VAMP3, VAPA, VAPB, VASN, VAT1L, VCAM1, VCAN, VIT, VLDLR, VSIG4, VSTM2A, VSTM2B, VWA1, VWA7, VWC2, WBP2, WDR11, WFDC1, WFDC2, WFIKKN1, WFIKKN2, WSCD1, XPNPEP1, XXYLT1, YIPF3, YWHAB, YWHAH, YWHAZ, ZP2
Column: 40478_2022_1398_MOESM7_ESM.xlsx-All_proteins-Unnamed_23

Genes (53): ACTA1, ACTG1, AHSG, AZGP1, B2M, C4B, CALR, CFL1, CKB, CP, CPE, CPN2, CTSB, CTSD, CTSL, CTSS, CTSZ, DCN, ENO1, F2, FABP3, FGB, FGG, GAPDH, GC, GLO1, GRN, GSTP1, HSPA5, HSPA8, IL1RAP, ITIH2, LDHB, LGALS1, LGALS3BP, MDH1, MIF, PDIA3, PEBP1, PFN1, PGAM1, PPIA, PRDX1, PRDX2, PRDX6, PSAP, PZP, SERPINC1, TKT, TMSB4X, UBC, YWHAE, YWHAG
Column: 40478_2022_1398_MOESM7_ESM.xlsx-All_proteins-Unnamed_24

Genes (28): ALB, ANXA2, APOH, CA3, CFB, CKM, ECM1, F5, FETUB, FHL1, HPX, LUM, LY6H, MAN2B1, PENK, PTPRN2, RBP4, SCG2, SCG3, SERPINA6, SERPINF1, TCN2, TF, TPM2, TTR, VGF, VIM, VTN
Column: 40478_2022_1398_MOESM7_ESM.xlsx-All_proteins-Unnamed_25

Genes (88): A2M, AGT, AKR1B1, ALDOA, APLP1, APLP2, APOD, APOE, APP, ATP6AP1, BCAN, CADM4, CDH2, CFD, CFH, CHGA, CHGB, CHL1, CLEC3B, CLSTN1, CLU, CNTN1, CNTN2, COCH, COL1A1, CPQ, CRTAC1, CSF1R, CST3, CYCS, DBI, DKK3, ENPP2, EPDR1, FAM3C, FBLN1, FN1, GM2A, GOT1, GPI, GSN, HEXB, HSPG2, IGF2, IGFBP2, IGFBP4, LDHA, LRG1, LSAMP, MDH2, NBL1, NCAM1, NELL2, NME2, NPC2, NPPC, NPTX1, NRCAM, NTM, NUCB1, OGN, ORM1, PAM, PARK7, PCOLCE, PCSK1N, PGK1, PIK3IP1, PKM, PLTP, PRNP, PTGDS, PVALB, QSOX1, RELN, RNASE4, SCG5, SELENOP, SEMA7A, SERPIND1, SERPING1, SEZ6L2, SOD1, SOD3, SPARCL1, SPP1, TCN2, TPI1
Column: 40478_2022_1398_MOESM7_ESM.xlsx-All_proteins-Unnamed_26

Genes (29): AFM, AMBP, ANXA5, APOA1, APOA2, APOA4, BLVRB, C3, CA1, CA2, CAT, CFI, CTSA, EGFR, F12, FGA, GPLD1, GPX3, HBB, HRG, KLKB1, KNG1, MB, NPTXR, PLG, SELENBP1, SERPINF2, THY1, TPT1
Column: 40478_2022_1398_MOESM7_ESM.xlsx-All_proteins-Unnamed_27

Genes (17): ACO2, ADSS1, AK1, ANXA6, ATP2A1, CS, ENO3, GPD1, IDH2, IGH, MYH1, PFKM, PGAM2, PHPT1, PLA2G7, PRDX5, PYGM
Column: 40478_2022_1398_MOESM7_ESM.xlsx-All_proteins-Unnamed_28

Genes (14): ACP1, ARHGDIA, ATP5F1A, ATP5F1B, BPGM, CALM3, EEF2, GPX1, GSTM1, PGM2, PTMA, TPPP3, TUBA4A, VCP
Column: 40478_2022_1398_MOESM7_ESM.xlsx-All_proteins-Unnamed_29

Genes (411): A4GALT, ABCB9, ABHD14A, ACAN, ACE, ACOT12, ACTN1, ACVR1B, ADAMDEC1, ADAMTS8, ADAMTSL3, ADGRB2, ADIRF, AHNAK, ALDH1A1, AMY1A, AMY2A, AMY2B, ANPEP, ANXA1, APCS, APMAP, APOC1, APOC2, APOC3, ARHGEF18, ASAH1, ATF6B, ATP1A2, ATP1A3, B3GAT3, B3GNT9, B4GALNT1, BCKDK, BDNF, BGN, BST1, C1GALT1, C1QA, C1QB, C1QC, C1QL3, C1QTNF1, C1QTNF3, C1RL, C2, C4BPA, CA10, CALML5, CALU, CALY, CAP1, CAPG, CARTPT, CBLN4, CBR1, CBR3, CCDC40, CCER2, CCL14, CD248, CD46, CD5L, CD74, CD9, CD93, CD99, CDH1, CDH11, CDH12, CDH22, CDH5, CDH6, CDH8, CDH9, CEL, CEMIP, CETP, CFHR1, CFHR3, CFP, CHMP4A, CHST3, CHST8, CLIC1, CLUL1, CNTN5, CNTN6, CNTNAP5, COL12A1, COL21A1, COL28A1, COL2A1, COL4A1, COL4A2, COL4A5, COL5A1, COMP, CPB2, CPM, CPVL, CPXM1, CPXM2, CRABP1, CREG1, CRHBP, CSMD2, CSPG5, CST6, CTSC, DCBLD2, DCC, DDTL, DEFA1, DEFA3, DES, DLK2, DLST, DMKN, DSC1, DSC3, DSP, EDN3, EFNB3, EHBP1L1, EIF4B, EIF4G3, EMILIN2, EMILIN3, ENG, ENPP5, ENTPD6, EPHB3, ERBB3, ERLEC1, ESD, EXT2, EXTL1, F13A1, F13B, F9, FABP4, FABP5, FAH, FAM171A1, FAM174A, FBN1, FBN2, FCGRT, FCN3, FLNA, FOLR1, FOLR3, FRRS1L, FUCA1, FUCA2, FURIN, GALNT1, GALNT16, GALNT5, GALNTL6, GANAB, GASK1A, GFRA3, GINM1, GNAS, GOLIM4, GPNMB, GPR37L1, GPX5, GPX6, H2AC1, H2AC11, H2AC12, H2AC14, H2AC18, H2AC20, H2AC21, H2AC25, H2AC4, H2AC6, H2AC7, H2AJ, H2AX, H2AZ1, H2AZ2, H2BC1, H2BC11, H2BC12, H2BC12L, H2BC13, H2BC14, H2BC15, H2BC17, H2BC18, H2BC21, H2BC26, H2BC3, H2BC5, H2BC9, H4C1, HABP2, HAPLN2, HAPLN4, HBA1, HBD, HBG1, HBG2, HBZ, HFE, HLA-DPB1, HLA-DRB1, HLA-G, HPR, HSP90AA1, HSPA6, HSPB1, ICAM1, IGF2R, IGFALS, IGFBP7, IGFBPL1, IGLL1, IL1RAPL1, IL6R, INPP5D, ITGB1, ITGBL1, ITIH1, ITIH4, ITM2A, ITM2C, JAG1, JCHAIN, JUP, KIAA0319, KIAA0319L, KIT, KLK11, KLK7, KRT1, KRT14, KRT17, KRT6A, KRT6C, LAMA1, LBP, LDLRAD3, LGMN, LILRA2, LOC102724971, LRP1B, LRP8, LRRN1, LRRTM2, LYVE1, MAN1B1, MANF, MASP2, MDGA1, MDGA2, MDK, MDN1, MERTK, MESD, METRN, METTL18, MFGE8, MFRP, MMP17, MRC1, MSLN, MSN, MSTN, MXRA7, MYOC, MYRF, NAF1, NAGA, NCMAP, NDST1, NGFR, NHLRC3, NPTX2, NPY, NQO2, NRG3, NUCB2, OLFML1, OLFML2A, OPTN, ORM2, OXT, PANX2, PCDHGA11, PCDHGA12, PCDHGA7, PCDHGC5, PCP4, PCSK1, PCSK2, PCSK9, PDGFB, PDGFRB, PDIA4, PDYN, PGD, PIP, PLA2G15, PLD5, PLGLB1, PLGLB2, PLXNA1, PNOC, POMC, PON1, PPT1, PRAP1, PRELP, PRG4, PROC, PROCR, PROZ, PRPH, PRRG1, PRSS23, PTGR3, PTPRK, PTPRM, PTPRN, PTPRT, RBP3, RECK, RNASE2, RNASE3, RTBDN, RTN4RL2, S100A4, S100A6, S100A7, S100A7A, S100A8, S1PR1, SAA1, SAA2, SCUBE1, SELENOM, SELENON, SEMA3F, SEMA6A, SERPINA10, SERPINA4, SERPINB1, SHISA8, SLC39A12, SLC5A5, SLC6A1, SLITRK5, SPINT1, SPON2, SPRN, SQSTM1, SRGN, SST, ST3GAL6, ST6GALNAC1, STAB1, STC2, STMN3, SUN3, SYT11, SYT4, TAC1, TAFA2, TATDN1, TGM4, TIE1, TLL1, TMED4, TMEM178A, TMEM245, TOLLIP, TPBG, TPM1, TPP1, TRHDE, TRIM3, TTLL6, TUBA1A, TUBA1B, TUBA1C, TUBB2A, TUBB2B, TXNDC5, UACA, UBE2L3, UIMC1, ULBP2, UNC5B, UQCC4, VMO1, VNN1, VSTM2B, VWF, WDR1, WSCD1, WSCD2, XAB2, XPNPEP1, YWHAQ, ZNF648
Column: 40478_2022_1398_MOESM7_ESM.xlsx-All_proteins-Unnamed_30

Paper: PMC9254429 (part 2 of 4)
